Paper: PMC11417107
Gene lists read by software from the paper's tables and supplementary files (Rummagene). Names were converted to human gene symbols, whatever the organism studied; row order is not kept.

Column: 41392_2024_1960_MOESM4_ESM.xlsx-Table_S3-Unnamed_5
Genes (92): ACACA ACACB ADCY1 ADCY4 ADD1 AKAP13 ALDH4A1 ANKDD1A ANKRD18B ANKUB1 APC ARFGEF2 ARHGAP4 BTN3A3 CACNA1S CHAF1B CLCA4 CNOT12 COL14A1 COL27A1 COL4A4 CSMD3 DCAF4L2 DDB1 DENND1A DNPEP DOP1A DSEL DYSF EIF2AK1 EVC2 EYS F8 FAM222B FAT1 FBLN5 FERMT2 FLG2 FUT9 GPR87 HNRNPL HYCC1 INHBA INSM2 JRK KIF6 LBH MAN2C1 METTL27 MROH8 MUC4 MXRA5 MXRA7 MYBPC1 MYH11 MYH2 NMBR NOS2 OR11G2 OR14A16 OR8I2 PARP1 PAXIP1 PCDHA13 PLEKHD1 PPP1R9B PRX PSG9 RBFOX1 RET RGS3 RHOJ SALL2 SCN9A SERPINB7 SORCS1 SPEG TAAR5 TFB1M THRB TMEM94 TMOD1 TP53 TRMT1L TRPC3 TRPS1 TSPEAR UBASH3B ZBTB12 ZNF184 ZNF292 ZNF91

Column: 41392_2024_1960_MOESM4_ESM.xlsx-Table_S3-Unnamed_16
Genes (67): ACACB ADCY1 ADCY4 ADD1 AKAP13 ALDH4A1 ANKUB1 APC BTN3A3 CACNA1S CHAF1B CLCA4 COL14A1 COL4A4 CSMD3 DCAF4L2 DENND1A DSEL EIF2AK1 EVC2 F8 FAM222B FAT1 FBLN5 FLG2 FUT9 GPR87 HYCC1 INHBA INSM2 KIF6 MAN2C1 MUC4 MXRA5 MXRA7 MYH2 NMBR NOS2 OR11G2 OR14A16 OR8I2 OR9G1 PARP1 PAXIP1 PCDHA13 PRX PSG9 RBFOX1 RET RGS3 RHOJ SALL2 SCN9A SERPINB7 SORCS1 TAAR5 TFB1M THRB TP53 TRMT1L TRPC3 TRPS1 TSPEAR UBASH3B ZBTB12 ZNF184 ZNF292

Column: 41392_2024_1960_MOESM7_ESM.xlsx-Table_S6-Supplementary_Table_S6_The_DEGs_associated_with_TPRS1_mutation
Genes (153): ACOT11 ACP5 ACSL5 ACVRL1 ADAMTSL4 ADGRF1 ADGRG1 AP1M2 ARL13B ARTN B3GNT3 BDKRB2 BICDL2 BSPRY C10orf95 C15orf62 C1S C1orf116 C1orf210 C6orf132 CA12 CAMK1D CCDC80 CD22 CD68 CDH1 CDH3 CDS1 CEMIP CLDN7 CLDN9 COL4A3 COL6A3 CPXM1 CR2 CRB3 CRISPLD2 EBI3 ELMO3 EPCAM EPHA1 EPPK1 EPS8L1 ESRP1 F10 FA2H FAAH2 FAM43A FBLN1 FGD4 FHDC1 FLNC FRK FUT2 GALNT3 GALNT9 GGT5 GJB4 GRHL1 GRIN2B GRPR HBA1 HSF2BP HSH2D IFIH1 IFITM10 IL20RB IL31RA IL32 ILDR1 INHBE IRF6 KDF1 KLHL30 KRT32 KRT86 LAD1 MACC1 MAL2 MAP7 MARVELD3 MAST4 MBNL3 MISP MKX MT1X MTCL3 MUC16 MUC2 MYB MYO1D MYO6 NECTIN4 NIPAL1 NUPR1 PADI2 PCDH7 PDE5A PLA2G4A PLA2G7 POGLUT2 PPP1R1C PRR15 PRRG2 PRSS16 PRSS22 PRSS23 PTAFR PTGS2 PTH1R PTK2B RCAN2 RGL3 RNF128 RNF223 SACK1B SCNN1A SDR16C5 SEMA3C SERPINB5 SERPING1 SGPP2 SLC16A2 SLC40A1 SLC6A20 SOWAHB SPARC SPINT1 ST6GALNAC5 SUSD2 SYDE1 SYK SYT1 TACSTD2 TDRD6 TGFB2 THSD7A TIE1 TM4SF19 TMC4 TMEM125 TMEM144 TMTC2 TNS1 TRPV2 TRPV6 UCP2 UNC13A VANGL2 WNT7A XKRX ZEB1 ZNF165

Column: 41392_2024_1960_MOESM10_ESM.xlsx-Table_S9-Supplementary_Table_9_List_of_epithelial-mesenchymal_transition_EMT_signature_genes
Genes (41): CD24 CDH11 CDH2 CLDN4 CLDN7 DDR2 DKK3 EPCAM FN1 FZD7 GPX2 IGF1 IGFBP7 LCN2 LGALS3 LGALS4 LTBP1 MMP14 MMP7 NRP1 NRP2 NXN OLFM4 PDGFRA PDGFRB PHLDA2 PLAT PLAU S100A6 SFRP1 SFRP2 SFRP4 SNAI2 SPARC TGFB1 THBS4 TSPAN8 TWIST1 VIM ZEB1 ZEB2
